Paper: PMC3709464
Source: Rummagene, which extracts columns of genes from supplementary tables. Genes are given as human symbols even where the study used another organism, and not in the table's order.

Column: NIHMS474877-supplement-1.pdf-4-ALS_trios; nihms474877.pdf-0-Gene; nihms474877.nxml--Gene
Caption: for the C9orf72 hexanucleotide repeat expansion 20, 21 and they were all negative. See **Supplementary Table S1**  Supplementary Figure 1. Frequency distribution of non-synonymous de novo novel events in probandsSupplementary Figure 2. Functional enrichment analysis of genes with de novo mutations in 47 ALS trios and 50 control trios (from O’Roak et al. (Nature. 2012. 485, 246–250)Supplementary Figure 3. Predicted prion-like regions in SS18L1/CREST and SS18Supplementary Table 1. Clinical and demographic characteristics of ALS patientsSupplementary Table 2. Mapping and coverage overview of exome sequencing data in all ALS trio samples (n=141)Supplementary Table 3. Comparison of rates of de novo amino acid-altering events (non-synonymous, NS) in this study (ALS) and those reported in 4 recently published studies of autism spectrum disorders (ASD)
Genes (25): CEP70 CHRM1 CNOT1 COL19A1 CRYBG2 CSNK1G3 EHMT1 ELL FOXA1 FOXK1 GPR132 HDAC10 HS3ST2 KIF13A NTM PLEKHO2 RP1L1 SRCAP SS18L1 STARD13 UTP6 VCL WDR1 ZNF410 ZNF778

Column: NIHMS474877-supplement-1.pdf-4-Control_trios
Genes (34): AK1 AMIGO2 BYSL CBLN3 CCDC15 CPM CRIP3 DCX DHCR7 DHX37 ENOX2 EP300 HIPK1 INSYN2A ITGB3 LARGE2 MACC1 MAML3 MAPK8 MKNK2 MOB3C NAA40 PCSK7 PIK3CG SEMA3F SERPINC1 SIN3A SRRM5 TMEM218 TRIM9 ZFYVE26 ZNF133 ZNF780A ZYG11A
